Paper: PMC8839021
Gene lists read by software from the paper's tables and supplementary files (Rummagene). Names were converted to human gene symbols, whatever the organism studied; row order is not kept.

Column: nanomaterials-12-00345.nxml--Gene
Caption: Milan, Italy using predesigned gene-specific primers and probe sets from TaqManGene Expression Assays (see **Table 2**)  List of primers used for quantitative PCR analysisACTBGAPDHCOL1A1COL3A1COL4A2ELNFN1EMILIN1LAMA3LAMB1VCANHSPG2CSPG4ELANEMMP1MMP2MMP3MMP9MMP12MMP14
Genes (20): ACTB COL1A1 COL3A1 COL4A2 CSPG4 ELANE ELN EMILIN1 FN1 GAPDH HSPG2 LAMA3 LAMB1 MMP1 MMP12 MMP14 MMP2 MMP3 MMP9 VCAN
